Source: Rummagene, which extracts columns of genes from supplementary tables. Genes are given as human symbols even where the study used another organism, and not in the table's order.

Genes (6): PRRT2, NPRL2, RELN, KCNT2, RORB, DEPDC5
Column: v1.xml-TABLE_2-Gene

Paper: PMC13525575
